Paper: PMC8391065
Source: Rummagene, which extracts columns of genes from supplementary tables. Genes are given as human symbols even where the study used another organism, and not in the table's order.

Column: main.nxml--Unnamed_0
Caption: cells increased with duration, whereas that of the untreated cells gradually decreased (Figure 7A, **Table 2**)  SAM values of cisplatin-treated and untreated cells after incubationSOS, m/sD2D3D4D5C2C3C4C5Attenuation, dB/mmThickness, μm
Genes (7): C2, C3, C4A, C5, DIO2, DIO3, MAB21L3
